Paper: PMC12613727
Gene lists read by software from the paper's tables and supplementary files (Rummagene). Names were converted to human gene symbols, whatever the organism studied; row order is not kept.

Column: 12864_2025_12236_MOESM1_ESM.xlsx-Table_S3_TOP_30-Table_S3_The_top_30_highly_expressed_genes_in_the_wrinkled_and_normal_skin_of_Xiang_pigs
Genes (45): ACTB, ADIPOQ, AEBP1, CCDC80, COL12A1, COL14A1, COL1A1, COL1A2, COL3A1, COL4A1, COL5A1, COL5A2, COL6A1, COL6A2, COL6A3, DCN, DSP, EEF2, ELOVL6, FABP4, FASN, FBN1, FLNA, FN1, GSN, HSPG2, IGFBP5, KRT5, KRT71, LPL, MMP2, MT-CO1, MT-CO3, PC, PLIN1, PLIN4, POSTN, RETSAT, SCD, SPARC, SPTBN1, THRSP, TNS1, TNXB, VIM

Column: 12864_2025_12236_MOESM1_ESM.xlsx-Table_S4-DEG-Unnamed_1
Genes (697): AACS, AADACL3, ABCA12, ABCA6, ABCD2, ABHD15, ABHD17C, ABLIM1, ABLIM3, ABTB2, ACAA1, ACAA2, ACACA, ACAD8, ACADL, ACAN, ACAT1, ACER1, ACER3, ACLY, ACO1, ACSL1, ACSS2, ACSS3, ACTA1, ACVR1C, ADAM2, ADAMTS18, ADCY5, ADGRB2, ADGRF4, ADGRF5, ADGRL4, ADHFE1, ADIG, ADIPOQ, ADIPOR2, ADIRF, ADISSP, ADORA1, AEBP1, AFAP1L2, AFF2, AGPAT1, AGT, AIFM2, AIG1, AKAP12, AKR1C8, AKT2, ALAS2, ALDH1A2, ALDH1L1, ALDH2, ALDH6A1, ALDH7A1, ALDOC, AMPD3, ANKEF1, ANKRD53, ANXA4, ANXA5, AOX1, APIP, APOD, APOE, APOLD1, ARHGAP18, ARHGAP20, ARHGAP31, ARHGEF19, ARHGEF5, ARL4A, ASPH, ATG12, ATOH8, ATP13A2, ATP2C2, ATP6V1C2, B2M, BCAM, BCKDHA, BCL11A, BCL11B, BCL2, BMAL2, BMP7, BPIFC, BPNT2, BTC, BTNL9, C1S, C1orf116, C1orf54, C2, C6orf132, C6orf15, CA3, CACNA1A, CALCRL, CALML5, CAMSAP3, CARHSP1, CASP14, CASZ1, CAT, CAVIN2, CCDC117, CCDC120, CCDC152, CCDC47, CCDC68, CCDC69, CCDC88A, CCN4, CCPG1, CD151, CD247, CD44, CD82, CDC42BPG, CDCA7L, CDCP1, CDO1, CDS2, CEACAM20, CEBPA, CEMIP, CERS3, CFD, CGNL1, CHCHD2, CHPT1, CHST13, CIDEA, CIDEC, CILP, CIMIP4, CIT, CLDN4, CLDN5, CLEC11A, CLEC14A, CLEC2B, CLIP4, CLMP, CLSTN2, CNBP, CNP, COL1A1, COL21A1, COL4A1, COL4A2, COL5A3, COL6A3, COL6A6, COQ8A, COX7C, CPA4, CPNE8, CRABP2, CRACDL, CREB5, CREG1, CRLF3, CROCC2, CS, CSAD, CSMD1, CTCFL, CTNNA2, CTSF, CTSH, CWH43, CXCL12, CYP2U1, CYP4B1, CYP4F22, CYP4V2, CYSLTR1, DBI, DCXR, DDHD2, DDO, DDR1, DEGS2, DENND11, DGAT1, DGAT2L6, DHCR24, DHRS3, DHRS4, DHRS7, DLAT, DMD, DMKN, DMTN, DPEP1, DTX1, DUOX1, DUSP14, DUSP4, DYNC1I1, DYSF, DZIP1L, EBF1, EBF2, EBF3, ECHDC3, ECM2, EEF2K, EEPD1, EFCAB7, EFNA3, EFS, EGR2, EGR3, EHBP1, EHD2, EIF1AX, ELMOD3, ELN, ELOVL4, ELOVL5, ELOVL6, EMCN, ENTPD4, EPHA1, EPHA4, EPHB3, EPHX2, EPS8L2, ERBB3, ESPN, ESYT1, ETFDH, EXPH5, EZR, F3, FA2H, FABP3, FABP4, FAH, FAM180A, FAM241A, FAP, FBP2, FCN2, FERMT2, FFAR4, FGF2, FGFR2, FGFR3, FGFRL1, FGL2, FGR, FHDC1, FHIP1A, FHL1, FHOD3, FLNC, FLOT1, FMO1, FMO2, FMO3, FOSL2, FOXD1, FOXO4, FOXO6, FREM1, FSIP2, FUCA2, FXR1, FXYD3, FZD2, FZD4, FZD7, G0S2, GATA3, GBE1, GCDH, GHITM, GHR, GJB3, GLI2, GLI3, GLTP, GNAI1, GNG11, GPAT4, GPC3, GPC6, GPD1, GPIHBP1, GPR153, GPX3, GPX4, GRAMD2B, GRB7, GREB1, GREM2, GRHL1, GRID2, GRIK2, GRK3, GSN, GUCY1A2, GYG2, GYS2, HACD2, HADH, HAPLN4, HCAR1, HGF, HIBADH, HMGA1, HMGCR, HSD17B12, HSD17B4, HSPA12A, HSPD1, HSPE1, HYCC1, IDH1, IFFO2, IFIT1, IGFBP4, IGSF3, IL15, IL20RA, IL22RA1, INAVA, IRS2, IRX4, IRX5, ITGA1, ITGA7, ITIH5, IVD, KANK3, KCNB1, KCNK1, KCNK5, KCNK6, KCNQ4, KIAA0930, KIAA1549L, KIF1A, KLB, KLF15, KLF5, KLHL31, KLK14, KLK5, KLK6, KLKB1, KRT10, KRT77, KRT79, KRTDAP, LAMA3, LAMA4, LAMC1, LARGE2, LBH, LCE7A, LEP, LGALS1, LGALS12, LGR6, LHFPL2, LHX2, LIMCH1, LIMK2, LIN7A, LIPA, LIPE, LNPEP, LONP1, LONP2, LORICRIN, LPIN1, LPL, LRP4, LRRC38, LRRC8E, LTBP1, LTBP2, LY6G6C, LYPD5, LYVE1, MAMDC2, MAP7, MAPK13, MAPK9, MARK1, MCCC2, MDFIC, MDH1, ME1, MEGF6, MEGF9, MFNG, MGLL, MGST1, MGST3, MICALL1, MLXIPL, MMD, MMRN2, MMUT, MPC2, MRAS, MRPS9, MSRB1, MTCL1, MYBPH, MYCT1, MYH4, MYL11, MYO1D, MYOC, N4BP3, NAMPT, NAP1L1, NEB, NECTIN1, NFATC2, NHSL3, NIBAN1, NIPAL4, NMRK1, NPR1, NPR3, NREP, NRIP3, NT5E, NUAK1, NXN, OBSL1, ODAD4, OGFRL1, OGN, OPRL1, OPTN, ORMDL3, OSBPL3, OTX1, OXCT1, OXR1, P3H1, P4HA2, PAH, PAICS, PAK6, PANK3, PAQR6, PATJ, PC, PCBD1, PCCB, PCDHAC2, PCK1, PCYOX1, PDE3A, PDE3B, PDE8B, PDHA1, PDHB, PDLIM2, PDP2, PENK, PEX11A, PEX3, PFKFB1, PFKFB3, PGD, PGK1, PGR, PGRMC2, PHACTR2, PHLDB2, PHYHD1, PI15, PIK3C2G, PINK1, PITX1, PLA2G4E, PLA2G4F, PLAAT3, PLAT, PLEKHG1, PLEKHN1, PLIN1, PLIN4, PLSCR4, PLXNB3, PMPCB, PNPLA1, PNPLA2, PNPLA3, PON1, PON2, PON3, POU2F3, PPARG, PPAT, PPFIBP2, PPP1R13L, PPP1R1B, PPP1R3C, PPP2R5A, PPRC1, PRDX3, PREX2, PRKAR2B, PRLR, PROM1, PRR5L, PRXL2A, PSAPL1, PTGER3, PTGR1, PTK7, PTPN3, PTPN4, PTPRF, PYGB, RAB26, RABEP1, RAI14, RAPGEFL1, RARG, RASL12, RASSF5, RAVER2, RBP4, RBP7, RCN1, RDH16, RETSAT, RGCC, RGS9, RIMBP2, RNF125, RNF130, RNF144B, RNF150, RORA, RTN4, S100A1, S1PR5, SACK1F, SATB2, SBDS, SBSN, SCNN1A, SCNN1B, SCPEP1, SDHA, SDHC, SDR16C5, SEC16B, SEMA4A, SEMA4D, SENP6, SERINC1, SERPINB2, SERTAD4, SESN1, SFRP1, SFRP5, SGCB, SGK2, SGPP2, SHANK2, SHF, SIK2, SIPA1L1, SIPA1L3, SIX1, SLC10A6, SLC12A7, SLC15A1, SLC1A3, SLC22A16, SLC22A23, SLC25A10, SLC25A17, SLC25A34, SLC25A36, SLC2A1, SLC2A4, SLC38A5, SLC52A3, SLC5A1, SLC6A17, SLC6A8, SLC7A1, SLC9A7, SMOC1, SMOX, SNCG, SNTB1, SORBS1, SORL1, SOX6, SPAG17, SPART, SPECC1L, SPTBN1, SPTLC3, SRCIN1, SREBF2, SRGAP3, SSTR3, ST13, STAC2, SULF1, SULF2, SULT1B1, SUMO1, TALDO1, TANC2, TBC1D20, TCIM, TEK, TENT5C, TET3, TFAP2B, TFCP2L1, TGM2, TGM5, THEM5, THRB, THRSP, TIAM1, TIMP4, TINAGL1, TINCR, TKT, TLCD2, TLE1, TLN1, TLN2, TM7SF2, TMEM120B, TMEM132A, TMEM135, TMEM140, TMEM182, TMEM245, TMEM45A, TMLHE, TMPRSS11E, TMPRSS13, TMPRSS4, TNN, TNS1, TNS4, TPBG, TRARG1, TRIM2, TRO, TRPV3, TRPV4, TSHR, TSPAN12, TSPAN13, TSPO, TST, TTC39A, TTC7A, TTPA, TTYH3, TXNIP, UCHL1, UCP3, UNC5B, UNC93A, UTRN, VANGL1, VANGL2, VCAM1, VCAN, VIM, VIT, VKORC1L1, VLDLR, WFDC1, WNK4, WNT5A, WNT7B, XYLT1, ZBTB7C, ZNF536, ZSWIM2

Column: 12864_2025_12236_MOESM1_ESM.xlsx-Table_S6_Oxidative_stress-Unnamed_2
Genes (141): AACS, ABCD2, ACAA1, ACAA2, ACACA, ACAD8, ACADL, ACAT1, ACER1, ACLY, ACO1, ACSL1, ACSS2, ACSS3, ADCY5, ADHFE1, ADIPOQ, AGPAT1, ALAS2, ALDH1A2, ALDH1L1, ALDH2, ALDH6A1, ALDH7A1, ALDOC, AMPD3, AOX1, APIP, APOE, ASPH, ATP13A2, ATP6V1C2, BCKDHA, CA3, CAT, CDO1, CDS2, CERS3, CHPT1, COX7C, CS, CSAD, DDO, DEGS2, DGAT1, DHCR24, DHRS3, DHRS4, DHRS7, DLAT, DUOX1, ELOVL4, ELOVL5, ELOVL6, ENTPD4, EPHX2, ETFDH, FA2H, FAH, FBP2, FMO3, GBE1, GCDH, GPAT4, GPX3, GPX4, GUCY1A2, GYG2, GYS2, HACD2, HADH, HIBADH, HMGCR, HSD17B12, HSD17B4, IDH1, IVD, LARGE2, LEP, LONP1, LPIN1, MCCC2, MDH1, ME1, MGLL, MGST1, MGST3, MSRB1, NAMPT, NMRK1, NPR1, NT5E, OXCT1, OXR1, P4HA2, PAH, PAICS, PANK3, PC, PCBD1, PCCB, PCYOX1, PDE3A, PDE3B, PDE8B, PDHA1, PDHB, PEX11A, PEX3, PFKFB1, PFKFB3, PGD, PGK1, PIK3C2G, PINK1, PLA2G4E, PLA2G4F, PNPLA2, PNPLA3, PPAT, PRDX3, PTGR1, PYGB, RDH16, RETSAT, SDHA, SDHC, SDR16C5, SLC25A17, SMOX, SPTLC3, TALDO1, TKT, TM7SF2, TMEM135, TMLHE, TST, TXNIP, VIM, VKORC1L1, XYLT1

Column: 12864_2025_12236_MOESM1_ESM.xlsx-Table_S7_ECM-Unnamed_2
Genes (39): ACAN, ADAMTS18, APOE, CCN4, CILP, COL1A1, COL21A1, COL4A1, COL4A2, COL5A3, COL6A3, COL6A6, ECM2, ELN, F3, FCN2, FGFR2, FGL2, FREM1, GPC3, GPC6, HSD17B12, LAMA3, LAMA4, LAMC1, LTBP1, LTBP2, MEGF9, MMRN2, MYOC, OGN, SFRP1, SMOC1, TGM2, TIMP4, TNN, VCAN, VIT, WNT5A

Column: 12864_2025_12236_MOESM1_ESM.xlsx-Table_S8_Aging-Unnamed_1
Genes (100): ACAN, ADCY5, ADIPOQ, AGPAT1, AGT, AKAP12, AKT2, ALDH2, ALDOC, ANXA4, ANXA5, APOD, APOE, B2M, BCL2, CA3, CAT, CCDC88A, CD44, CHCHD2, CNP, COL1A1, COL4A2, COL6A3, CRABP2, CSMD1, CXCL12, DDO, DMD, ELN, ELOVL4, F3, FABP4, FGF2, FGFR3, FOSL2, FOXO4, FOXO6, GATA3, GHR, GPX3, GPX4, GRIK2, GRK3, GSN, HAPLN4, HMGCR, HSD17B4, HSPD1, IGFBP4, IL15, IRS2, ITGA1, KCNB1, KLB, KRT10, LEP, LIPE, LONP1, LPIN1, LPL, MDH1, MGST1, NAMPT, PCK1, PENK, PGR, PINK1, PLAT, PON1, PPARG, PPP1R1B, PRDX3, PROM1, RBP4, RTN4, SENP6, SERPINB2, SESN1, SFRP1, SGCB, SLC1A3, SNCG, SORL1, SPTBN1, SREBF2, ST13, SUMO1, TEK, TET3, TGM2, TRPV4, TSPO, TST, TTPA, TXNIP, UCP3, VCAM1, VCAN, VIM

Column: 12864_2025_12236_MOESM1_ESM.xlsx-Table_S9_DEG_and_SV-Unnamed_15
Genes (322): AACS, ABCA12, ABCA6, ABCD2, ABLIM1, ABLIM3, ABTB2, ACAA1, ACAA2, ACACA, ACADL, ACAT1, ACER3, ACO1, ACSL1, ACSS3, ACTA1, ACVR1C, ADAMTS18, ADCY5, ADGRF4, ADGRF5, ADIG, ADORA1, AIFM2, AIG1, AKAP12, ALAS2, ALDH1A2, ALDH1L1, ALDH7A1, AOX1, APOD, APOLD1, ARHGAP18, ARHGAP31, ARHGEF5, ASPH, ATP2C2, ATP6V1C2, BCL11A, BCL11B, BMAL2, C2, C6orf132, CACNA1A, CARHSP1, CAT, CCDC152, CCDC47, CCPG1, CD247, CDCP1, CEMIP, CGNL1, CHPT1, CILP, CIMIP4, CIT, CLEC2B, CLMP, CLSTN2, COL21A1, COL4A2, COL6A6, COQ8A, CPNE8, CRACDL, CREB5, CREG1, CRLF3, CROCC2, CS, CSMD1, CTCFL, CTNNA2, CYP4B1, CYP4F22, CYSLTR1, DDHD2, DENND11, DGAT2L6, DHCR24, DHRS7, DMD, DPEP1, DYNC1I1, DYSF, EBF1, EBF2, EBF3, EEF2K, EEPD1, EFCAB7, EHBP1, ELOVL5, ELOVL6, EMCN, ENTPD4, EPHA1, EPHA4, EPHX2, EPS8L2, ERBB3, ESYT1, EXPH5, FA2H, FABP4, FAH, FFAR4, FGF2, FGFR2, FHDC1, FHIP1A, FHL1, FHOD3, FMO1, FREM1, FXR1, G0S2, GBE1, GHR, GLI2, GLI3, GNAI1, GPC3, GPC6, GPD1, GPR153, GRAMD2B, GRB7, GREB1, GRID2, GRIK2, GRK3, GUCY1A2, GYG2, GYS2, HACD2, HADH, HIBADH, HSD17B12, HSD17B4, HSPA12A, HYCC1, IDH1, IFFO2, IGSF3, IL20RA, INAVA, ITGA1, KCNB1, KCNK1, KIAA1549L, KLHL31, KRT10, LAMA3, LAMA4, LAMC1, LGALS12, LGR6, LHFPL2, LIMCH1, LIMK2, LIN7A, LIPA, LONP2, LPIN1, LPL, LTBP1, LTBP2, MAMDC2, MAP7, MAPK9, MARK1, MCCC2, MDH1, ME1, MEGF6, MEGF9, MICALL1, MLXIPL, MMUT, MRPS9, MTCL1, MYL11, MYO1D, NAMPT, NEB, NECTIN1, NFATC2, NHSL3, NIBAN1, NIPAL4, NMRK1, NPR3, NT5E, NUAK1, NXN, ODAD4, OPTN, OSBPL3, OXCT1, OXR1, P3H1, P4HA2, PAH, PATJ, PCCB, PCDHAC2, PCYOX1, PDE3A, PDE3B, PDE8B, PDHA1, PDHB, PENK, PEX3, PFKFB1, PGK1, PHACTR2, PHLDB2, PHYHD1, PIK3C2G, PLA2G4E, PLAAT3, PLEKHG1, PON2, POU2F3, PPFIBP2, PPP2R5A, PREX2, PRKAR2B, PRLR, PROM1, PRR5L, PTGER3, PTGR1, PTK7, PTPN3, PTPN4, RABEP1, RAI14, RASSF5, RAVER2, RBP7, RCN1, RETSAT, RGS9, RIMBP2, RNF125, RNF144B, RNF150, RORA, RTN4, SACK1F, SATB2, SBDS, SCNN1B, SCPEP1, SDHC, SEC16B, SEMA4D, SENP6, SERINC1, SERTAD4, SESN1, SFRP1, SGPP2, SHANK2, SIPA1L1, SIPA1L3, SLC10A6, SLC15A1, SLC1A3, SLC22A16, SLC22A23, SLC25A17, SLC25A36, SMOC1, SNTB1, SORL1, SOX6, SPAG17, SPART, SPTLC3, SRCIN1, SRGAP3, ST13, STAC2, SULF1, SULF2, TANC2, TGM2, THEM5, THRB, TIAM1, TKT, TLN2, TMEM135, TMEM182, TMEM245, TMLHE, TMPRSS13, TMPRSS4, TNN, TRIM2, TRPV3, TRPV4, TSHR, TTC7A, UCP3, UNC93A, UTRN, VANGL1, VANGL2, VCAN, VIT, WFDC1, XYLT1, ZBTB7C, ZNF536

Column: 12864_2025_12236_MOESM1_ESM.xlsx-Table_S10_DEG_and_CNV-Unnamed_20
Genes (28): ADAMTS18, AKAP12, ALDH1A2, ATOH8, CASP14, CLMP, CLSTN2, COL4A1, CYP4F22, DMD, DMTN, ELMOD3, FHOD3, GLI3, GPX4, INAVA, MAPK9, MFNG, MYL11, OBSL1, PCDHAC2, PDHB, PLEKHG1, RETSAT, SLC2A4, TINCR, TMEM132A, VCAN

Column: 12864_2025_12236_MOESM1_ESM.xlsx-Table_S12_wrinkle-related_Gene-Table_S12_Genes_corresponding_to_wrinkle_scores_based_on_RNA-seq_analysis_of_skin_from_genetic_pedigrees
Genes (759): AAAS, ABCF1, ABHD12, ABHD15, ABHD17C, ABLIM1, ABLIM3, ABTB3, ACAP2, ACBD4, ACE2, ACER2, ACER3, ACLY, ACMSD, ACOT7, ACSS2, ACTG1, ACVR1C, ADAM2, ADAM22, ADAMTS15, ADCY3, ADGRA1, ADORA1, AFAP1L2, AGR2, AHCTF1, AHCY, AKAP12, AKAP9, AKTIP, ALAS2, ALDH1A2, ALX4, AMPD3, ANKRD12, ANKRD22, ANKRD29, ANKRD44, AP4E1, AP5M1, APOLD1, APPBP2, ARHGAP18, ARHGAP27, ARHGAP28, ARHGAP5, ARHGAP8, ARHGEF2, ARK2N, ARPC2, ASB16, ASB5, ASNS, ATF2, ATP12A, ATP13A5, ATP2B2, ATP2C2, ATP6AP1, ATP6V0E2, ATP6V1C2, ATP7B, ATRX, AZIN2, B3GNT7, BAIAP2L1, BAZ1B, BBOX1, BCL6B, BCO1, BDP1, BIRC5, BLTP2, BMP7, BMPER, BTBD8, BTNL9, C11orf42, C14orf39, C1QTNF12, C1S, C2CD5, C3orf38, C5orf22, C6orf15, CA6, CADM2, CALM2, CASP8AP2, CBLC, CC2D2B, CCDC117, CCDC38, CCDC85C, CCDC93, CCN6, CCNL1, CCNT2, CD79B, CD80, CDA, CDCA4, CDH22, CDH6, CDK5RAP1, CDKAL1, CDS1, CDS2, CDSN, CEACAM20, CENPC, CEP162, CEP290, CEP97, CERS4, CERT1, CGNL1, CHD1, CHML, CHST4, CIB2, CIMIP4, CITED1, CITED2, CLEC2B, CLIC6, CLRN3, CLTB, CNDP1, CNKSR1, CNTLN, COL13A1, COL15A1, COL2A1, COL4A4, COPS3, COX7C, CPA4, CPEB4, CPED1, CPM, CPVL, CRACDL, CRB3, CRCT1, CREB1, CROCC2, CRTAC1, CRYM, CSDC2, CSK, CSNK1D, CST6, CTCFL, CTPS1, CXXC5, CYP4F22, CYSLTR1, DAPK1, DBNDD2, DCAF1, DCAF17, DCP2, DDHD1, DENND2D, DENND4A, DENND5A, DEPTOR, DGAT2L6, DHRS1, DHRS11, DKKL1, DLG3, DLX2, DMD, DMTF1, DNAL4, DPF3, DSG2, DSTN, DTD2, DTX3L, DYNC1I1, ECHDC1, ECM2, EEPD1, EFHD2, EGFL6, EGR2, EHF, EIF4E3, ELAVL3, ELF3, ELP1, EMP2, ENDOU, ENOX1, ENTPD1, ENTPD3, ENTPD6, ENTR1, ENTREP1, EPB41L2, EPHA3, EPHB6, EPN3, ERAP2, ERBB2, EREG, ESYT3, ETNPPL, ETV4, EZH1, F2RL1, F5, FA2H, FAM110A, FAM13A, FAM180A, FAM181B, FAM199X, FAM221A, FAM227B, FAP, FBXL4, FBXO22, FER, FEZ2, FFAR4, FGD5, FHIP1B, FHL3, FHOD3, FLVCR2, FMO3, FNBP4, FOLH1, FOXD1, FOXO6, FRRS1L, FSTL5, FUBP1, FZD10, FZD2, FZD4, FZD6, FZD7, GALNT17, GARIN1B, GARRE1, GARS1, GCFC2, GEMIN7, GFOD1, GGCX, GINS3, GLS, GOLGA7B, GPC1, GPC6, GPIHBP1, GPR176, GPR85, GPRC5C, GPX2, GRAMD2B, GRB7, GRID2, GRM5, GSAP, GTPBP8, GYG1, GYG2, GYS2, HACD2, HCFC2, HDAC9, HDGFL3, HGF, HIP1, HMG20B, HOMER2, HOXB2, HRH1, HSPA12A, HSPB8, HTRA1, ICE2, IDH2, IFFO1, IGSF8, IL15, IL1RAP, IL2RA, INHBB, INTS8, INVS, IRF4, IRX2, IRX4, IRX5, ISG20L2, ISLR, ISYNA1, IZUMO4, KBTBD3, KCNF1, KCNK1, KCNK13, KCNK7, KCNMA1, KCNQ4, KCNS2, KDF1, KDM5A, KDR, KIDINS220, KLHDC7A, KLHL11, KLHL28, KLHL31, KLK10, KLK11, KLK14, KLK6, KLK7, KLKB1, KMT2E, KRABD3, KRIT1, KRT23, KRT79, LAMB1, LAMB2, LAMC3, LARGE2, LBH, LCE3B, LCE7A, LETM2, LGALS3, LGR6, LHFPL1, LHX2, LLGL2, LMNB1, LMO7, LRMDA, LRRC8C, LRRN3, LSM2, LTN1, LUC7L2, LY6G6F, LYPLA2, MAGEF1, MAN2C1, MAP1LC3A, MAP9, MAPK10, MAPKAPK5, MARVELD2, MCM5, MECOM, MED30, MELTF, MESP2, METRNL, METTL24, MFAP4, MGAT4B, MGLL, MICALL2, MIGA1, MINDY2, MINPP1, MISP, MLC1, MLIP, MLYCD, MNDA, MON2, MPPED1, MPV17L2, MPZ, MREG, MSL2, MSX2, MTIF2, MTMR3, MTR, MTX3, MUC15, MYBPC2, MYH1, MYH4, MYH7, MYL11, MYLK, MYO7A, MYSM1, N4BP3, NALCN, NBN, NCCRP1, NCK2, NDUFAF7, NEB, NEMF, NFE2L3, NIBAN1, NIBAN2, NIPBL, NMNAT1, NOVA1, NOX4, NPAS3, NPHP3, NPM3, NPR3, NSMF, NT5C, NTF4, NTMT2, NVL, OCLN, OPCML, ORC4, OSBPL11, OSBPL7, OSGEPL1, OTOP2, OTUB1, OTX1, OVGP1, OVOL2, P2RY14, P2RY2, PAK4, PARD6G, PBK, PCDH17, PCDHA13, PCF11, PCK2, PCM1, PCYOX1, PDE3A, PDE6C, PDGFD, PDHA1, PDLIM1, PDLIM7, PDP2, PDS5B, PENK, PFKFB1, PFKFB3, PGAP3, PGF, PGR, PHACTR2, PHF20L1, PHTF2, PHYHD1, PICK1, PIGR, PIK3AP1, PIK3CA, PIP4K2C, PIP5K1B, PITX1, PLA1A, PLCB4, PLCD4, PLCL1, PLEKHG6, PLEKHO2, PLP2, PLPP7, PLS1, PNISR, PNPLA1, PON3, POT1, PPAT, PPFIBP2, PPIL1, PPME1, PPP1R16B, PPP1R37, PPP2R5A, PRKAG2, PROM2, PROSER2, PRPF3, PRR5, PRR7, PRRG4, PRSS27, PRSS8, PSAPL1, PTDSS1, PTDSS2, PTPRB, PYCR3, PYGB, PYGO1, QKI, QPCTL, RAB15, RAB25, RAB27B, RAB3B, RAD9B, RALGPS2, RAMP1, RANBP2, RANGAP1, RAP2C, RAPGEF4, RASGRP3, RASL10B, RASSF5, RB1, RBAK, RBBP8NL, RBL1, RBM41, RBM48, RBM5, RCAN3, RDH12, REEP4, RESF1, RFC1, RGS12, RGS16, RGS17, RGS7BP, RHAG, RHOBTB1, RHOQ, RIC8B, RNF125, RNF144B, RNF39, RNPS1, ROCK2, RPAP2, RPS26, RPS29, RPS6KA1, RPS6KL1, RRAGA, RSF1, RUFY2, RUNDC3B, RUNX1, S1PR3, SACK1D, SACK1F, SACK1G, SACK1H, SALL2, SAMD12, SAMD8, SATB1, SBK1, SCAF8, SCNN1G, SDC1, SDCCAG8, SDR42E1, SDR9C7, SEC16B, SEC22C, SELENOW, SEMA6D, SERPINB11, SERTAD4, SESTD1, SETD4, SFRP1, SGCD, SGK2, SH2B3, SH2D3A, SHANK2, SHB, SHF, SHKBP1, SIAH1, SIGIRR, SIKE1, SIX1, SIX6, SLC10A3, SLC12A1, SLC12A8, SLC15A1, SLC16A14, SLC19A2, SLC1A3, SLC22A23, SLC27A6, SLC35A5, SLC35B1, SLC39A2, SLC39A7, SLC39A8, SLC40A1, SLC46A3, SLC4A10, SLC4A11, SLC4A1AP, SLC52A3, SLC66A3, SLC6A14, SLC75A1, SLC7A5, SLTM, SMARCA1, SMCHD1, SMG1, SMIM5, SMPD2, SMURF2, SNCG, SNRK, SNRNP40, SOAT2, SOS1, SOS2, SOSTDC1, SOWAHB, SOX10, SPAG9, SPECC1L, SPHK2, SPINK7, SPSB1, SRD5A1, SSRP1, SSX2IP, ST6GALNAC1, STAP2, STARD4, STIMATE, STK38L, STXBP2, SULT1B1, SULT2B1, SYNE3, SYTL1, TASOR, TBC1D19, TBC1D24, TCIM, TDRD3, TDRD7, TFDP2, TGM5, THOC2, THRSP, TIA1, TJP2, TLCD3B, TLCD4, TLL1, TLN1, TM7SF2, TMC1, TMC6, TMCC1, TMEM102, TMEM170B, TMEM213, TMEM238, TMEM51, TMEM79, TMEM9, TMEM97, TMEM98, TMPRSS11E, TMT1B, TMTC1, TMUB1, TNK1, TNN, TNPO1, TNS3, TOGARAM1, TPR, TRIM56, TRO, TRPM7, TRPV6, TSHR, TSPYL4, TSTD2, TTC14, TTC22, TTC39A, TTC7B, TTLL12, TYK2, UBE4A, UBR3, UBXN2A, UCKL1, USP53, USPL1, UXS1, VIPR2, VIRMA, VWCE, WARS1, WASHC4, WDFY4, WDR19, WDR45B, WNK4, WNT6, WRN, WWC1, YPEL3, YTHDC2, ZBTB10, ZBTB42, ZBTB7C, ZC3H6, ZCCHC2, ZDHHC17, ZFAND2A, ZFP90, ZFYVE16, ZFYVE28, ZKSCAN5, ZNF197, ZNF283, ZNF331, ZNF395, ZNF451, ZNF467, ZNF507, ZNF512B, ZNF518A, ZNF546, ZNF558, ZNF583, ZNF596, ZNF641, ZNF793, ZNF865, ZPBP2, ZSWIM2

Column: 12864_2025_12236_MOESM1_ESM.xlsx-Table_S12_wrinkle-related_Gene-Unnamed_7
Genes (9): AKAP12, DMD, FOXO6, IL15, PENK, PGR, SFRP1, SLC1A3, SNCG

Column: 12864_2025_12236_MOESM1_ESM.xlsx-Table_S12_wrinkle-related_Gene-Unnamed_9
Genes (23): ACLY, ACSS2, ALAS2, ALDH1A2, AMPD3, ATP6V1C2, CDS2, COX7C, FA2H, FMO3, GYG2, GYS2, HACD2, LARGE2, MGLL, PCYOX1, PDE3A, PDHA1, PFKFB1, PFKFB3, PPAT, PYGB, TM7SF2
